Paper: PMC5361837 (part 2 of 2)
Source: Rummagene, which extracts columns of genes from supplementary tables. Genes are given as human symbols even where the study used another organism, and not in the table's order.

Column: 12864_2017_3639_MOESM2_ESM.xlsx-Feuil1-Unnamed_12
Genes (869): AARD, ABCA9, ABCD2, ABHD13, ABHD17B, ACAD10, ACAP2, ACBD5, ACE2, ACER3, ACO1, ACOT4, ACR, ACTR1A, ACVR2A, ADAM17, ADAM9, ADAMTS12, ADCY4, ADD1, ADD3, ADGRA3, ADGRF1, AFDN, AFG1L, AGL, AGTPBP1, AGXT2, AKR1A1, AKR1C4, ALDH2, ALDH5A1, ALDH7A1, ALG1, ALG9, ALKBH3, ALPK1, AMOTL1, AMOTL2, ANAPC7, ANGPT2, ANGPTL6, ANXA1, ANXA6, AP5Z1, APBB1, ARHGEF2, ARHGEF26, ARHGEF7, ARID3B, ARL8B, ARMC9, ARMH3, ARPC3, ASAP2, ASAP3, ASNS, ASTN2, ATL2, ATL3, ATP5PO, ATP6V1G1, AURKB, AVPR1A, B3GALT2, B3GALT4, B3GNT5, BCAS3, BCL2L11, BCO2, BECN1, BLCAP, BMAL1, BMP1, BNC2, BRCA1, BST2, BTBD9, C10orf88, C1QTNF5, C1orf50, C21orf91, C4orf33, C7, C8orf76, C9orf152, CA4, CACNB3, CACUL1, CALCB, CALHM2, CALM1, CALR3, CANX, CAPN2, CAPNS1, CARF, CARMIL1, CASD1, CASQ2, CAT, CBLB, CCDC17, CCDC43, CCDC47, CCDC93, CCHCR1, CCN1, CD2AP, CD40, CD5, CDC27, CDC45, CDCA7, CDH23, CDK5, CDYL2, CEACAM1, CEL, CELSR2, CERT1, CES1, CES3, CETN2, CFAP100, CFAP161, CFAP418, CFAP68, CFAP95, CHGA, CHML, CIAO3, CLASP1, CLDN7, CLIC5, CLK4, CLSTN1, CNKSR3, CNOT3, COL15A1, COL4A2, COQ3, CPEB1, CPLANE1, CPQ, CPSF3, CPSF4, CROT, CRYAB, CSAD, CSE1L, CSPG4, CTNNBL1, CTSC, CXCL16, CXCL2, CYB561A3, CYB5R1, CYCS, CYP1B1, CYP20A1, CYP2B6, CYP7B1, DBT, DCAF4L2, DCDC2, DDIT4, DDX10, DESI1, DHCR24, DHRS1, DHRS4, DHRS7, DHX16, DHX33, DIAPH3, DIPK2A, DIXDC1, DLG2, DMTN, DNAAF1, DNAJC7, DNER, DNPEP, DNPH1, DOCK5, DOCK6, DOCK8, DOK2, DST, DTX4, DUS2, DUSP10, DYM, DYNC1LI2, DZIP1, EBF2, EBPL, ECHDC1, ECHDC2, ECHDC3, EEF2K, EFNA4, EFNB3, EGF, EGLN1, EIF1AX, EIF2B3, ELL2, ELOVL6, EMC9, EMP2, ENAH, ENPP4, ENPP6, ENSA, EPAS1, EPHX1, EPHX2, ESRRG, EXT1, EZH1, FAAH, FABP4, FABP5, FADD, FAM13B, FAM149A, FAM149B1, FAM204A, FAM24A, FAM8A1, FANCE, FBP1, FBP2, FBXO22, FBXO32, FBXO6, FCN1, FCN2, FCRLA, FGF11, FGF14, FHIP2B, FIGN, FKBP1A, FLI1, FLRT3, FLT1, FMO1, FNDC4, FNDC9, FOLH1, FOXN2, FOXS1, FRMD4A, FRY, FTO, FUCA2, FXYD2, GALM, GALNT1, GALNT16, GALNT7, GAS6, GBE1, GCHFR, GCLM, GDAP2, GDF5, GINS2, GJA5, GJC1, GLRX5, GMCL1, GMPR2, GNAT2, GNPAT, GNRH1, GOLGA3, GOLGA5, GORASP1, GOSR2, GPATCH1, GPCPD1, GPR135, GPR180, GPX3, GRAMD1A, GRIK2, GRK5, GRM4, GSTK1, GSTM1, GSTZ1, GTPBP2, GZMH, H2AZ1, H2BC5, HAND1, HAPLN3, HDDC3, HDHD5, HEATR4, HEATR5B, HECA, HELQ, HERC1, HFE, HIC2, HIGD1B, HLA-A, HLA-B, HLA-C, HLA-DOB, HMG20A, HNRNPH3, HOMEZ, HOOK3, HOXA3, HPDL, HPSE, HR, HSD11B1, HSD17B4, HSDL2, HSPB6, HSPE1, HTRA1, HYKK, IAH1, ICA1L, IDH1, IDH3A, IFFO2, IFI27, IFI27L2, IFNGR1, IGBP1, IGFBP3, IGHMBP2, IL10RB, IL11RA, IL13RA2, IL15, IL3RA, ILRUN, INKA2, INO80C, INPP4B, IP6K2, IRAK1BP1, IRF2, ITIH5, IVD, IZUMO4, JAG1, JAK2, JAM3, JAML, KARS1, KAT2B, KATNAL1, KBTBD7, KCNA1, KCNB2, KCNJ8, KCNK5, KHDRBS3, KIAA1217, KIFAP3, KLB, KLF9, KLHDC3, KLHL18, KLHL22, KLHL27, KMT5C, KNSTRN, L3MBTL2, LALBA, LAMA4, LAMB1, LAMP2, LANCL2, LAP3, LAPTM4B, LATS1, LAYN, LGALS3, LGALS8, LGMN, LIFR, LINGO1, LIX1L, LNPK, LRCH1, LRFN5, LRRC10B, LRRIQ3, LTO1, LUC7L, LY6D, LY6G6D, LZTFL1, MACIR, MACO1, MAGEL2, MANSC1, MAP3K20, MAPT, MAST4, MBNL3, MCAM, MCAT, MCM3, MCM4, MDC1, MED20, MEF2C, MEGF8, MERTK, METTL21A, METTL24, METTL27, MGST1, MIS12, MITF, MKI67, MKNK2, MLLT3, MLX, MLXIP, MME, MORF4L1, MORN4, MPV17L2, MRPL52, MRPL9, MRPS31, MSRA, MT1A, MT1F, MT1G, MT1M, MT2A, MT3, MTCH1, MTDH, MTERF3, MTHFS, MTIF3, MTSS1, MTX3, MUTYH, MVP, MYL6, N4BP2, N4BP2L2, NAA16, NAALADL2, NABP1, NAGLU, NAV1, NCDN, NDUFAF6, NDUFB9, NEK3, NEURL2, NFATC4, NFIA, NFKB1, NFKBIA, NGFR, NHEJ1, NIPBL, NKAIN3, NKIRAS1, NLN, NLRC5, NMB, NME6, NMI, NMT2, NPAS3, NPY, NR1D2, NRG4, NRP2, NSRP1, NT5DC1, NTN1, NUBP1, NUDT12, NUDT19, NUDT6, NUDT9, NUP43, OAZ3, OCRL, ODAD4, OLR1, OPTN, ORC4, OSBPL1A, OSGEP, OTOG, OXCT1, PABPC1, PALM2AKAP2, PAPLN, PARP1, PARVG, PCDH9, PCIF1, PCK2, PCMT1, PDCD10, PDCD11, PDCD4, PDK1, PDLIM1, PDLIM5, PDRG1, PDYN, PDZD2, PEA15, PEAR1, PEDS1, PEX11G, PEX19, PGBD1, PGBD5, PGLYRP1, PGLYRP3, PGM5, PGPEP1, PGRMC2, PHACTR1, PHYH, PIGK, PIGL, PIK3C3, PIK3R5, PIKFYVE, PIP4P2, PITPNC1, PIWIL4, PKNOX1, PLA2G12A, PLA2G7, PLAT, PLEKHA1, PLEKHG5, PLIN2, PLN, PLPP3, PMM1, PMS1, POC1B, POGLUT3, POLM, POLR2G, POLR3D, POLR3H, POMP, PON1, PON3, POPDC1, POSTN, PPAT, PPM1E, PPP1R9A, PPP2R1B, PPP4R3A, PRDX1, PRKAR1A, PRKD1, PRKG1, PROS1, PRPF6, PRRG1, PSAP, PSAT1, PSEN1, PSEN2, PSMA3, PSMB6, PSMB8, PSMD1, PSME2, PTCH2, PTER, PTGES2, PTGR1, PTK2B, PTPN1, PTPN18, PTS, PTX3, PYGL, PYY, QKI, R3HCC1, RAB27A, RAB35, RABAC1, RABGAP1L, RAMAC, RAP1A, RAPGEF4, RASGEF1A, RASGRP2, RASSF8, RBFA, RBMS2, RBPMS, RC3H2, RCBTB2, RDX, RELT, RFC3, RFLNB, RGL2, RHOC, RIMKLA, RITA1, RLIG1, RNASEK, RNASET2, RNF185, RNF187, RNF217, RNF32, RPL14, RPL30, RPL35, RPL6, RPN2, RPP38, RPS18, RPS25, RPS27L, RRP8, RSF1, RTN4, RTRAF, RUNX1T1, S100A10, S100B, SCARF1, SCP2, SDE2, SELL, SEMA4C, SEMA7A, SEPHS1, SEPTIN10, SEPTIN8, SETD5, SFXN1, SFXN4, SGIP1, SGMS1, SGSM1, SH3BP2, SIPA1L2, SIX5, SLC25A27, SLC25A36, SLC25A37, SLC27A6, SLC29A1, SLC2A12, SLC30A1, SLC35A5, SLC35B2, SLC35G6, SLC36A4, SLC37A4, SLC41A2, SLC45A2, SLC48A1, SLC4A2, SLC5A10, SLC7A7, SLCO2B1, SMAD9, SMC5, SMG8, SMIM7, SMTN, SMURF1, SMYD3, SNCG, SNRNP48, SNTB1, SNX19, SNX6, SOD1, SOD2, SORCS1, SORD, SORT1, SPDEF, SPP1, SPTBN5, SREBF2, SRGAP3, SRGN, SSR1, ST13, ST3GAL6, ST6GALNAC6, STAC3, STAM, STAM2, STARD10, STARD13, STARD4, STARD5, STARD6, STAT3, STAT5A, STEAP1, STING1, STXBP1, STXBP6, SUCLA2, SUMF2, SURF1, SUSD6, SVEP1, SYNGR3, SYNPO2, SYT7, SYTL3, TACC1, TACC2, TAF1A, TAL1, TAOK2, TAOK3, TAP1, TATDN1, TAX1BP3, TBC1D2B, TBX2, TCEANC, TDRD3, TEAD1, TEAD4, TECPR2, TERF1, TEX12, TFB1M, TFCP2L1, TFDP2, THAP12, THRB, THTPA, TINF2, TIPIN, TLK2, TMED8, TMEM101, TMEM108, TMEM126B, TMEM128, TMEM139, TMEM14A, TMEM161B, TMEM170B, TMEM178A, TMEM181, TMEM242, TMEM25, TMEM260, TMEM268, TMEM44, TMEM54, TMEM59, TMEM68, TMPO, TNFAIP3, TNFRSF1B, TNFSF15, TNS4, TOE1, TOMM20L, TOMM5, TOX4, TRAF3IP2, TRAF6, TRAFD1, TRAP1, TRAT1, TRIM25, TRIM26, TRIM63, TRIO, TRPT1, TRPV2, TRPV4, TSPO, TSPYL1, TTC21A, TTC39A, TTC7A, TTLL1, TUBA4A, TWIST1, TXNIP, TYK2, UBE2V1, UBE3B, UGCG, ULBP1, ULK4, UMPS, UPF2, UQCRB, USP30, USP33, UTP15, UTP18, VAMP3, VCAN, VOPP1, VPREB1, VWCE, WASHC4, WDR24, WDR36, WDR46, WDR62, WDR64, WWP1, XCL1, XKR5, XPO5, XRCC4, YME1L1, YWHAG, YWHAZ, ZAR1L, ZBTB49, ZFAND1, ZFAND2B, ZFAND6, ZFHX2, ZFHX3, ZFHX4, ZFP37, ZFYVE27, ZHX3, ZMIZ1, ZNF148, ZNF174, ZNF33B, ZNF410, ZNF48, ZNF568, ZNF662, ZNF672, ZNF81, ZNF839, ZSCAN16, ZYX

Column: 12864_2017_3639_MOESM2_ESM.xlsx-Feuil1-Unnamed_18
Genes (615): AARD, ABCA9, ABCC3, ABCF1, ABHD13, ACAA1, ACADVL, ACAT1, ACOT4, ACOX1, ACSBG1, ADAM17, ADAM19, ADAM9, ADAMTS8, ADAMTSL1, ADGRA3, ADIPOQ, ADRM1, AFDN, AGT, AGTR1, AKR1C4, AKT3, ALCAM, ALDH1L1, ALDH2, ALG1, ALG9, ALKBH3, ALPK1, ALPK2, AMFR, AMOTL1, ANXA2, AQP1, ARF5, ARHGEF10L, ARHGEF7, ARL2BP, ARMH4, ARRB2, ASAP3, ATP2A2, ATP9A, ATRN, AURKB, AVPR1A, B3GALT2, B3GALT4, BCAM, BCL2L11, BDKRB2, BECN1, BIN1, BIVM, BLCAP, BNC2, BSCL2, BTBD9, BZW1, C1QTNF5, C1QTNF7, C2CD4D, C4orf33, C6orf62, CACNA1C, CACNB3, CACUL1, CALR3, CANX, CAPNS1, CASD1, CASP7, CAT, CCDC122, CCDC43, CCDC47, CCDC80, CCHCR1, CCL14, CCL15, CCL21, CCL8, CD1E, CD40, CD5, CDC50B, CDH11, CDH23, CDK16, CDK5, CDKL1, CERT1, CES1, CES3, CFAP418, CFAP68, CFAP95, CFAP96, CFD, CHGA, CHML, CHODL, CHST2, CHSY3, CLDN7, CLSTN1, CNR1, COL15A1, COL21A1, COL4A1, COL4A2, COLEC12, COPB2, COQ3, CPB1, CPSF3, CREB3L2, CRISPLD1, CROT, CRYAB, CRYZL1, CSE1L, CSF3, CSRP2, CTNNBL1, CTSA, CTSC, CTSW, CUL1, CXCR6, CYB561A3, CYB5A, CYB5B, CYBB, CYP4V2, CYP7B1, DCAF4L2, DCAF8, DDX10, DERL1, DERL2, DESI1, DHRS1, DHRS4, DHRS7, DHX16, DHX33, DIAPH3, DIPK2A, DLG2, DNAH11, DNAJC2, DNAJC7, DNER, DOCK4, DOCK5, DOK2, DOP1A, DST, DUOX2, DUSP10, DZIP1, ECHDC3, ECPAS, EEF2K, EHMT1, EIF2B3, EIF4EBP2, ELAC2, ELL2, ELMOD3, ELN, EMC9, ENPP6, ENTREP1, EPB41L1, EPHX1, EPN2, ERAP1, ERAP2, ERBB2, EZH1, FAAH, FAM13A, FAM170A, FAM204A, FBP1, FBP2, FCN1, FCN2, FGF11, FHIP2B, FIBIN, FKBP10, FLRT3, FMO1, FOLH1, FRMD4A, FTSJ1, FXN, FXYD2, FXYD6, GALNT18, GAS6, GATA6, GDAP2, GFRA1, GINS2, GLUL, GNAT2, GPAT4, GPATCH1, GPATCH4, GPD1, GPR135, GPX3, GSN, GSTK1, GSTP1, GUCD1, GZMB, GZMM, H2AZ1, H2BC5, HACL2, HAPLN3, HCAR1, HCK, HEATR4, HELQ, HFE, HGS, HGSNAT, HIGD1B, HLA-A, HLA-B, HLA-C, HLA-DOB, HMG20A, HMOX2, HOOK3, HPDL, HPGDS, HPSE, HR, HRH1, HSDL2, HSPE1, HUS1, HYKK, IFI27L2, IFNL2, IFT52, IL11RA, IL13RA2, IL15, ILRUN, ING1, INO80C, INTS6, JAK2, KBTBD7, KCNJ2, KCNS3, KCTD17, KHDRBS3, KIAA1217, KIF1A, KLC4, KLF3, KLF9, KLHDC9, KLHL27, KRABD3, L3MBTL2, LAP3, LAPTM4B, LASP1, LCOR, LDB2, LGALS3, LGALS8, LGMN, LGR4, LIMK2, LIX1L, LMTK1, LRCH1, LTBP2, LTBP4, LTO1, LUC7L, LY6G6D, LZTFL1, MACO1, MAGEL2, MAK16, MAP3K20, MAP4K4, MAPK7, MAT2A, MATK, MBNL3, MBOAT1, MED20, MERTK, METAP1, METTL21A, METTL27, MFAP4, MGLL, MINK1, MIS12, MKNK2, MLLT3, MLX, MLXIP, MOB3B, MPHOSPH8, MRPL9, MS4A4A, MS4A6A, MT1A, MT1F, MT1G, MT1M, MT2A, MTCH1, MTERF3, MTHFS, MTIF3, MTMR10, MTX3, MUTYH, MVP, MXRA7, MYEOV, MYH10, MYL6, MYO5B, N4BP2, N4BP2L2, NAALADL2, NAGLU, NCBP3, NDUFB9, NEURL2, NFRKB, NGFR, NHEJ1, NHSL1, NID2, NIPSNAP1, NISCH, NKIRAS1, NLE1, NMB, NME4, NMI, NMNAT3, NMT2, NPY, NRAP, NTN1, NTRK2, NUAK1, NUDT6, NUP43, NUPR1, OAZ3, ODAD4, OPTN, ORC4, ORMDL3, OSGEP, PARVG, PC, PCIF1, PCK2, PDCD11, PDCD4, PDK1, PDK4, PDZD2, PEDS1, PELP1, PEX11G, PGLYRP1, PGLYRP3, PGM5, PGPEP1, PGRMC2, PHF2, PHYH, PIGL, PIK3C3, PIKFYVE, PITPNC1, PITX1, PKDCC, PLA2G12A, PLCD4, PLEKHH2, PLIN1, PLIN2, PLN, POC1B, POGK, POLR3D, POLR3H, PON1, PON2, PON3, PPP1R10, PPP1R1B, PPP1R9A, PRDM1, PRKAR1A, PRKD1, PRPF6, PRRG1, PSAP, PSEN1, PSMA3, PSMB6, PSMD1, PTGR1, RAB11FIP4, RAB35, RAI14, RAMAC, RAP1A, RAPGEF4, RASL11B, RBPMS, RC3H2, RDX, RELT, RFLNB, RGL2, RHBG, RIMKLA, RNASE1, RNASEK, RNASET2, RND3, RNF217, ROBO1, RPAP3, RPGRIP1, RPL14, RPL35, RPL6, RPP38, RPS18, RPS6KA3, RRAGC, RRAGD, RTN3, RUNX1T1, S100A10, S1PR5, SATB1, SCG3, SCP2, SDE2, SEC61A1, SECISBP2L, SELL, SEMA5A, SEPTIN1, SEPTIN8, SFXN1, SFXN4, SGCE, SGK2, SGMS1, SH3GL3, SLC16A13, SLC23A3, SLC25A27, SLC25A37, SLC30A1, SLC30A5, SLC31A2, SLC35B2, SLC35F1, SLC38A2, SLC39A8, SLC44A2, SLC45A2, SLC48A1, SLC5A10, SLC7A7, SLCO2B1, SLIT3, SMIM7, SMS, SMURF1, SMYD3, SNX19, SNX7, SOCS4, SOD1, SOD2, SORD, SPECC1L, SPEN, SPIRE2, SQSTM1, SRD5A2, ST6GALNAC6, STAM, STAM2, STAP1, STARD13, STAT5A, STEAP1, STMN2, SUCLA2, SULT1A1, SVIL, SYNE2, SYNPO2, SYNPO2L, SYTL3, TACC1, TBC1D20, TBC1D2B, TEAD1, TERF1, TET2, TFB1M, TGFB3, THAP12, THEM5, THRB, THTPA, TIGD1, TINF2, TLK2, TM6SF1, TMEM101, TMEM126B, TMEM139, TMEM14C, TMEM181, TMEM258, TMEM26, TMEM260, TMEM273, TMEM68, TMEM87B, TMSB10, TMSB4X, TNFRSF1B, TNRC6B, TOM1L1, TOMM20L, TOMM34, TOMM5, TOP1, TOX4, TPD52, TRAF6, TRAM2, TRAP1, TRAT1, TRIM25, TRIM26, TRIM59, TRIO, TSPAN11, TTC13, TTC27, TUBA4A, TUFM, TWIST1, TXNDC17, TXNRD1, UBE2V1, UBE3B, UBE4A, UFC1, UGCG, UPF2, UQCRB, USP30, USP33, UTP18, VRK1, WDR3, WDR36, WIPI1, WWP1, XCL1, XPO5, YBX1, YME1L1, YWHAG, YWHAZ, ZC2HC1A, ZFAND6, ZFAT, ZFYVE16, ZHX1, ZNF174, ZNF335, ZNF33B, ZNF410, ZNF423, ZNF652, ZPBP

Column: 12864_2017_3639_MOESM4_ESM.xlsx-Feuil1-Additional_file_4_Differentially_expressed_genes_shared_by_muscle_liver_and_two_adipose_tissues_between_pigs_from_the_low_or_high_RFI_lines
Caption: Among the DEG, 1**4**  Differentially expressed genes shared by muscle, liver and two adipose tissues between pigs from the low or high RFI lines. (XLSX 31 kb)
Genes (145): ACOT4, ADAM17, ADAM9, ADGRA3, AFDN, ALKBH3, AMOTL1, ARHGEF7, BLCAP, BST1, CAPNS1, CCDC43, CCDC47, CCHCR1, CD40, CDH23, CDK5, CERT1, CFAP418, CFAP68, CLN3, COQ3, CPSF3, CROT, CTSC, CWC15, CYB561A3, DESI1, DHRS1, DHX16, DIAPH3, DST, DZIP1, EMC9, FAM204A, GPATCH1, GPX3, H2AZ1, H2BC5, HEATR4, HELQ, HFE, HLA-A, HLA-B, HLA-C, HMG20A, HSDL2, HSPE1, ILRUN, INO80C, JAK2, KHDRBS3, KIAA1217, KLHL27, L3MBTL2, LGALS3, LGALS8, LIX1L, LRCH1, LTO1, LZTFL1, MACO1, MAP3K20, MERTK, METTL21A, MLLT3, MLX, MRPL17, MRPL9, MTERF3, MTHFS, MUTYH, MYL6, N4BP2, NDUFB9, NEURL2, NKIRAS1, NMI, NTN1, NUP43, OAZ3, OPTN, ORC4, PCIF1, PDCD11, PDCD4, PDK1, PEDS1, PEX6, PGPEP1, PGRMC2, PHYH, PIGL, PIKFYVE, PLA2G12A, POLR3D, POLR3H, PON1, PON3, PSAP, PSEN1, PSMA3, PSMD1, PTGR1, RAB35, RAP1A, RDX, RGL2, RNASET2, RPL14, RPL35, RPL6, RPP38, RPS18, SDE2, SFXN4, SGMS1, SLC35B2, SLC5A10, SLCO2B1, SMIM7, SMYD3, SOD2, STAM, STAM2, TACC1, TFB1M, THAP12, TMEM181, TOMM5, TRAF6, TRAP1, TRIM26, TRIO, UBE2V1, UQCRB, USP30, USP33, XCL1, YME1L1, YWHAG, YWHAZ, ZNF174, ZNF33B, ZNF410
